Gene lists read by software from the paper's tables and supplementary files (Rummagene). Names were converted to human gene symbols, whatever the organism studied; row order is not kept.

Genes (12): CASZ1, ECE1, GABRD, HSPG2, KCNAB2, LUZP1, MMP23B, PDPN, PRDM16, RERE, SKI, UBE4B
Column: tacg-8-189.nxml--Gene_OMIM

Paper: PMC4555966
